Paper: PMC10187290
Gene lists read by software from the paper's tables and supplementary files (Rummagene). Names were converted to human gene symbols, whatever the organism studied; row order is not kept.

Column: nihpp-2023.05.04.539403v1.nxml--Gene
Caption: several cyclins, CDKs, and cell cycle regulatory proteins in U87MG and ACSVL3 KO cells (**Table 1**)  Expression of cell cycle proteins in U87-KO cells vs. U87MG cellsCDK1CDK2CDK2AP2CINPCDK5CDK5RAP1CDKAL1CDK5RAP2CDK5RAP3CDK11BCDK12CDK13CDKN2AIPCCNHCCNKCCNT1CCNYCCNYL1CKS1BCKS2CCNB1CCNB2
Genes (22): CDK11B, CDK1, CINP, CCNT1, CDKAL1, CDK5, CCNY, CDK5RAP3, CKS2, CDK5RAP2, CCNB2, CDK12, CDK2, CDKN2AIP, CDK5RAP1, CCNYL1, CKS1B, CCNH, CDK13, CCNB1, CCNK, CDK2AP2
